Gene lists read by software from the paper's tables and supplementary files (Rummagene). Names were converted to human gene symbols, whatever the organism studied; row order is not kept.

Genes (1635): AAMP, AASDHPPT, ABCC1, ABCC4, ABCE1, ABCF1, ABHD17A, ABITRAM, ABRACL, ABRAXAS1, ACAT2, ACLY, ACOT7, ACP1, ACTB, ACTN1, ACTR2, ADAMTS19, ADAMTS20, ADAMTS3, ADH5, ADISSP, ADRM1, ADSL, ADSS2, AFG3L2, AGBL4, AGMO, AGO2, AGPAT5, AHCTF1, AHCY, AHSA1, AIMP1, AK2, AK6, AKAP1, AKIRIN1, AKR1A1, ALDH1B1, ALDH7A1, ALKBH2, AMD1, ANAPC11, ANAPC13, ANAPC15, ANAPC5, ANGPT1, ANP32A, ANP32B, ANP32E, ANTKMT, ANXA2, AP2M1, AP2S1, AP3D1, APEX1, APH1A, API5, APOC1, APRT, ARCN1, ARF1, ARF4, ARF6, ARHGDIA, ARHGEF4, ARIH2, ARL2, ARL5A, ARL5B, ARL6IP1, ARL6IP4, ARLN, ARPC2, ARPC3, ARPC4, ARPC5, ARPC5L, ARPP19, ASPH, ASPM, ATF4, ATIC, ATOX1, ATP1B3, ATP2B1, ATP5F1A, ATP5F1B, ATP5F1C, ATP5F1D, ATP5F1E, ATP5IF1, ATP5MC1, ATP5MC2, ATP5MC3, ATP5ME, ATP5MF, ATP5MG, ATP5MJ, ATP5MK, ATP5PB, ATP5PD, ATP5PF, ATP5PO, ATP6V0B, ATP6V1G1, ATXN7L3B, AURKA, AURKAIP1, AURKB, B3GNT5, B4GALNT3, BACC1, BAG2, BAG5, BANF1, BAX, BAZ1B, BBLN, BCAS4, BCAT1, BCCIP, BCL2L12, BCLAF1, BEND4, BEX3, BIRC5, BLOC1S1, BMS1, BOD1, BOLA3, BRD2, BRD3, BRIX1, BRK1, BSG, BTF3, BUB1, BUB3, BUD23, BUD31, BZW1, BZW2, C11orf58, C12orf57, C15orf61, C17orf58, C19orf53, C1QBP, C1orf174, C6orf141, C8orf33, C9orf40, C9orf78, CACNA1B, CACYBP, CAD, CALM1, CALM2, CALM3, CALN1, CALR, CAMLG, CAND1, CANX, CAPRIN1, CARNMT1, CASP8AP2, CAST, CBX1, CBX3, CBX5, CCDC124, CCDC137, CCDC138, CCDC152, CCDC167, CCDC169, CCDC25, CCDC34, CCDC47, CCDC59, CCDC6, CCDC85B, CCDC86, CCNA2, CCNB1, CCNB2, CCND1, CCND2, CCNG1, CCNI, CCNK, CCNQ, CCT2, CCT3, CCT4, CCT5, CCT6A, CCT7, CCT8, CD24, CD320, CD70, CDC123, CDC20, CDC25A, CDC26, CDC37, CDC42, CDC5L, CDC6, CDCA7, CDCA7L, CDCA8, CDK2AP1, CDK2AP2, CDK4, CDT1, CDV3, CDYL, CEBPZ, CENPE, CENPF, CENPH, CENPK, CENPM, CENPV, CENPW, CENPX, CFAP20DC, CFAP298, CFAP68, CFAP97, CFDP1, CFL1, CHAF1A, CHAMP1, CHCHD1, CHCHD10, CHCHD2, CHCHD5, CHCHD6, CHEK1, CHLSN, CHORDC1, CHRAC1, CHRM3, CIAO2B, CISD1, CISD2, CKAP2, CKAP4, CKAP5, CKS1B, CKS2, CLIC1, CLIC4, CLNS1A, CLPP, CLSPN, CLTA, CLUH, CMBL, CMTM7, CMTM8, CNBD1, CNBP, CNIH1, CNIH4, CNKSR3, CNN3, CNOT7, CNPY2, CNTNAP2, COA3, COA4, COA6, COA7, COL15A1, COL2A1, COPRS, COPS9, COPZ1, COX14, COX16, COX17, COX4I1, COX5A, COX5B, COX6A1, COX6B1, COX6C, COX7A2, COX7B, COX7C, COX8A, COXFA4, CPNE3, CPSF2, CRABP2, CSAG1, CSDE1, CSE1L, CSKMT, CSNK2A1, CSNK2B, CSTB, CTSC, CTXN1, CUEDC2, CUL1, CUL4A, CUTA, CWC15, CYC1, CYCS, CYFIP1, DAD1, DAG1, DAZAP1, DAZL, DBF4, DBI, DCAF13, DCAF16, DCP2, DCPH1, DCTD, DCTPP1, DCUN1D5, DCXR, DDI2, DDT, DDX18, DDX21, DDX24, DDX39A, DDX42, DDX46, DDX6, DEK, DENR, DESI2, DFFA, DGUOK, DHCR24, DHX29, DHX33, DHX9, DIMT1, DIS3, DKC1, DLGAP5, DMAC1, DNAAF5, DNAJA1, DNAJA2, DNAJC10, DNAJC19, DNAJC2, DNAJC25, DNAJC3, DNAJC8, DNMT1, DNMT3B, DNPH1, DNTTIP2, DPH3, DPM1, DPPA4, DRAP1, DSTN, DTL, DTNB, DTYMK, DUSP22, DUT, DYNC1LI1, DYNC2H1, DYNLL1, DYNLRB1, DYNLT1, E2F3, EBNA1BP2, EBP, EBPL, ECPAS, ECT2, EDA, EDF1, EEF1A1, EEF1AKMT1, EEF1B2, EEF1D, EEF1E1, EEF1G, EEF2, EI24, EID1, EIF1, EIF1AX, EIF2A, EIF2AK1, EIF2AK4, EIF2D, EIF2S1, EIF2S2, EIF2S3, EIF3A, EIF3B, EIF3D, EIF3E, EIF3F, EIF3G, EIF3H, EIF3I, EIF3J, EIF3K, EIF3M, EIF4A1, EIF4A2, EIF4A3, EIF4B, EIF4E, EIF4E2, EIF4EBP1, EIF4EBP2, EIF4G1, EIF4G2, EIF4H, EIF5, EIF5A, EIF5B, EIF6, ELAPOR2, ELAVL1, ELOB, ELOC, ELOF1, ELP2, EMC6, EMC8, EMD, EMG1, ENO1, ENTREP2, ENY2, EPOP, EPRS1, ERH, ERO1A, ERP29, ESF1, ETF1, EWSR1, EXOSC7, EXOSC8, EXOSC9, EZR, FAAP20, FABP5, FAM162A, FARP2, FASN, FASTKD4, FAU, FBL, FBXO17, FBXO45, FDFT1, FDPS, FEM1B, FERMT1, FEZ1, FH, FHL1, FIBP, FILIP1, FIS1, FKBP1A, FKBP3, FKBP4, FKBP5, FLAD1, FLNB, FOXC1, FSCN1, FTH1, FTL, FTSJ3, FUBP1, FUNDC2, FUS, FXN, FXR1, FXYD5, FXYD7, FZD4, FZD7, G3BP1, G3BP2, GABRA5, GABRB2, GABRG2, GADD45GIP1, GALNT2, GAMT, GAPDH, GAR1, GART, GATAD2A, GCSH, GET3, GFPT2, GGCT, GHITM, GINS2, GJA1, GLO1, GLRX5, GMNN, GMPS, GNAI2, GNAS, GNB4, GNG10, GNG5, GNGT1, GNL2, GNL3, GNPNAT1, GOT2, GPATCH4, GPC3, GPI, GPN3, GPX4, GRB14, GRM7, GRPEL1, GRPEL2, GRWD1, GSPT1, GSTP1, GTF2A2, GTF2F1, GTF2H5, GTF3A, GTF3C4, GTF3C6, GTPBP4, GUK1, GXYLT1, GYPC, H2AX, H2AZ1, H2AZ2, H3-3A, H3-3B, HACD3, HAUS1, HAUS6, HBQ1, HCFC1, HDAC2, HDDC2, HDGF, HDLBP, HEATR1, HEBP2, HELLS, HIGD2A, HIKESHI, HILPDA, HINT1, HMG20B, HMGA1, HMGA2, HMGB1, HMGB2, HMGB3, HMGN1, HMGN2, HMGN3, HMGN5, HMMR, HNRNPA0, HNRNPA1, HNRNPA1L3, HNRNPA2B1, HNRNPA3, HNRNPAB, HNRNPC, HNRNPD, HNRNPDL, HNRNPF, HNRNPH3, HNRNPK, HNRNPL, HNRNPM, HNRNPR, HNRNPU, HNRNPUL1, HPDL, HPRT1, HSBP1, HSD17B11, HSP90AA1, HSP90AB1, HSP90B1, HSPA14, HSPA4, HSPA5, HSPA8, HSPA9, HSPD1, HSPE1, HSPH1, HTATSF1, IARS1, IARS2, ICE1, ICMT, ID2, IDH1, IDI1, IER3IP1, IFRD2, IFT57, IGF2BP1, IGSF1, ILF2, ILF3, IMP3, IMP4, IMPA2, IMPACT, IMPDH2, ING2, INTS13, IPO4, IPO5, IPO7, IQCB1, ISCU, ISM1, ISOC2, ITGAE, IWS1, JPT1, JPT2, JTB, KARS1, KDELR1, KDM1A, KHDRBS1, KHDRBS2, KHSRP, KIAA1143, KIF20B, KIF2A, KLF4, KLHDC3, KLHL23, KLRG2, KNOP1, KPNA2, KPNA6, KPNB1, KRAS, KRT10, KRTCAP2, KXD1, LAGE3, LAMTOR1, LAMTOR4, LAMTOR5, LAP3, LAPTM4B, LARP1, LARP7, LARS1, LBR, LDHA, LDHB, LEF1, LHFPL2, LIN28A, LITAF, LMAN1, LMNB1, LMNB2, LPAR3, LPCAT1, LRP2, LRPPRC, LRRC58, LRRC8B, LSM1, LSM10, LSM12, LSM14A, LSM2, LSM3, LSM4, LSM5, LSM6, LSM7, LSM8, LTA4H, LTV1, LYAR, LYPLA1, LYRM4, LZIC, MAD2L1, MAD2L2, MAGEA12, MAGOH, MAGOHB, MAK16, MALSU1, MANF, MAP3K21, MAPK1IP1L, MAPKAPK3, MAPRE1, MARCKSL1, MATR3, MAZ, MCM10, MCM2, MCM3, MCM4, MCM5, MCM6, MCM7, MCMBP, MCRIP1, MCRIP2, MCUR1, MDH1, MDH2, MDK, MDN1, ME2, MEA1, MED14, MED28, MED31, METAP1, METAP2, METTL26, METTL5, METTL9, MGAT4C, MGST1, MICOS10, MICOS13, MID1IP1, MIEN1, MIF, MIPEP, MIS18A, MIS18BP1, MIX23, MKI67, MLEC, MLF2, MLST8, MMS22L, MND1, MOB1A, MORF4L1, MORF4L2, MPG, MPHOSPH10, MPLKIP, MPST, MRFAP1, MRPL11, MRPL12, MRPL13, MRPL14, MRPL18, MRPL20, MRPL21, MRPL22, MRPL23, MRPL3, MRPL34, MRPL36, MRPL37, MRPL4, MRPL40, MRPL41, MRPL42, MRPL43, MRPL47, MRPL50, MRPL51, MRPL52, MRPL54, MRPL55, MRPL57, MRPL9, MRPS10, MRPS12, MRPS15, MRPS17, MRPS18C, MRPS2, MRPS21, MRPS23, MRPS24, MRPS25, MRPS26, MRPS27, MRPS34, MRPS35, MRPS5, MRPS6, MRPS7, MRPS9, MRTO4, MSH2, MSH6, MT1X, MTCH1, MTCH2, MTDH, MTHFD1, MTHFD2, MTIF2, MTIF3, MTPN, MTREX, MYBBP1A, MYC, MYL6, MYL6B, MYO10, MZT1, MZT2A, MZT2B, NAA10, NAA15, NAA25, NAA50, NACA, NAE1, NAF1, NAMPT, NANS, NAP1L1, NAP1L4, NARS1, NASP, NAT10, NCAPH, NCBP2, NCBP2AS2, NDC1, NDUFA1, NDUFA10, NDUFA11, NDUFA12, NDUFA13, NDUFA2, NDUFA6, NDUFA8, NDUFAB1, NDUFAF2, NDUFAF3, NDUFAF4, NDUFAF8, NDUFB10, NDUFB11, NDUFB2, NDUFB3, NDUFB4, NDUFB6, NDUFB7, NDUFB8, NDUFB9, NDUFC1, NDUFC2, NDUFS3, NDUFS5, NDUFS6, NDUFS7, NDUFS8, NDUFV2, NEDD8, NHERF1, NHP2, NICOL1, NIFK, NIP7, NKAP, NME1, NME2, NME4, NOB1, NOC2L, NOC3L, NOL11, NOL12, NOL7, NOL8, NOL9, NOLC1, NONO, NOP10, NOP14, NOP16, NOP56, NOP58, NOPCHAP1, NPM1, NPM3, NRAS, NRIP3, NSA2, NSMF, NSUN2, NT5C3A, NT5DC3, NTHL1, NUCKS1, NUCLEOLIN, NUDC, NUDCD2, NUDT1, NUDT15, NUDT21, NUDT5, NUFIP2, NUP153, NUP155, NUP50, NUP58, NUS1, NUSAP1, NUTF2, OAZ1, OAZ2, ODC1, OLA1, OOEP, ORC1, ORC6, ORMDL1, OSBPL10, OST4, OSTC, OXA1L, OXSR1, P4HB, PA2G4, PABPC1, PABPC4, PABPC4L, PAFAH1B2, PAFAH1B3, PAICS, PAIP2, PAK1IP1, PAK2, PALD1, PAM16, PAPOLA, PARD6B, PARK7, PARP1, PAWR, PBDC1, PCBD1, PCBP1, PCBP2, PCID2, PCLAF, PCNA, PCNP, PCOLCE2, PCSK6, PDAP1, PDCD11, PDCD2, PDCD5, PDCD6, PDHA1, PDHB, PDIA3, PDIA4, PDIA6, PEBP1, PEG10, PELP1, PES1, PFAS, PFDN2, PFDN4, PFDN5, PFDN6, PFN1, PFN2, PGAM1, PGAM5, PGD, PGK1, PGRMC2, PHB1, PHB2, PHF5A, PHF6, PHGDH, PHPT1, PIH1D1, PIMREG, PITHD1, PITPNA, PKM, PLEKHA3, PLEKHJ1, PLK1, PM20D2, PMPCA, PNMA2, PNN, PNO1, PNP, PNPT1, PNRC2, PODXL, POLD1, POLD2, POLE, POLE3, POLR1B, POLR1D, POLR1F, POLR1G, POLR2B, POLR2D, POLR2E, POLR2F, POLR2G, POLR2H, POLR2I, POLR2J, POLR2K, POLR2L, POLR3G, POLR3K, POMP, POP7, POU5F1, POU6F2, PPA1, PPARGC1B, PPAT, PPCS, PPDPF, PPIA, PPIB, PPID, PPIF, PPIG, PPIH, PPM1G, PPM1H, PPP1CA, PPP1CC, PPP1R14B, PPP2CA, PPP2R1A, PPP2R2A, PRC1, PRDX1, PRDX2, PRDX3, PRDX4, PRDX5, PRDX6, PREB, PRELID1, PRKDC, PRKX, PRMT1, PRMT5, PRP4K, PRPF19, PRPF31, PRPF4, PRPF40A, PRPF8, PRPS2, PRR11, PRR13, PRRC2C, PRTG, PSAT1, PSIP1, PSMA1, PSMA2, PSMA3, PSMA4, PSMA5, PSMA6, PSMA7, PSMB1, PSMB10, PSMB2, PSMB3, PSMB4, PSMB5, PSMB6, PSMB7, PSMC5, PSMD1, PSMD11, PSMD12, PSMD2, PSMD3, PSMD4, PSMD7, PSMD8, PSME2, PSME3, PSMG1, PTBP1, PTGES2, PTGES3, PTMA, PTMS, PTPN11, PTPN2, PTTG1, PUM3, PUS1, PUS7, PUS7L, PWP1, PYGL, PYURF, QDPR, QTRT2, RAB39A, RAB8A, RABAC1, RABGGTB, RABL6, RAC1, RAC3, RACK1, RAD21, RAD23A, RAD23B, RAD51, RALA, RALBP1, RAN, RANBP1, RANBP2, RAP2B, RASGEF1C, RBBP4, RBBP6, RBBP7, RBBP8, RBIS, RBM12, RBM17, RBM27, RBM28, RBM8A, RBMX, RBMX2, RBPMS, RBX1, RCC1, RCC2, RCN1, RDX, REX1BD, RFC1, RFC4, RGS10, RHOA, RIDA, RIF1, RIOX2, RMI1, RMND5A, RNASEH1, RNASET2, RNF126, RNF138, RNF220, RNF26, RNF34, RNF7, RNPS1, RO60, ROR2, RPA3, RPAIN, RPF2, RPP21, RPRML, RRP1B, RRP7A, RRS1, RSL1D1, RSL24D1, RTF1, RTRAF, RUVBL1, RUVBL2, RWDD1, RWDD4, RXYLT1, SAE1, SALL3, SALL4, SAP18, SAPCD2, SAR1A, SBNO1, SCAF11, SCAF4, SCAND1, SCD, SCO1, SDAD1, SDF2L1, SDHD, SEC11A, SEC11C, SEC61B, SEC61G, SELENOH, SELENOK, SELENOW, SEM1, SEMA3E, SEPTIN2, SEPTIN9, SERBP1, SERF2, SERP1, SERPINH1, SET, SF1, SF3A1, SF3A3, SF3B2, SF3B3, SF3B5, SF3B6, SFPQ, SFRP1, SFT2D2, SGO2, SH3RF3, SIGMAR1, SINHCAF, SIVA1, SKP1, SKP2, SLBP, SLC16A1, SLC25A3, SLC25A33, SLC25A39, SLC25A4, SLC25A5, SLC25A6, SLC27A5, SLC29A1, SLC35F2, SLC38A1, SLC38A2, SLC39A1, SLC39A14, SLC3A2, SLC5A12, SLC6A15, SLC7A2, SLC7A5, SLC9B2, SLCO1A2, SLCO1B1, SLCO6A1, SLIRP, SLTM, SMARCA4, SMARCA5, SMARCE1, SMC1A, SMC2, SMC3, SMC6, SMG1, SMIM15, SMIM26, SMIM30, SMNDC1, SMS, SNAPC1, SNF8, SNRNP200, SNRNP25, SNRPA, SNRPA1, SNRPB, SNRPB2, SNRPC, SNRPD1, SNRPD2, SNRPD3, SNRPE, SNRPF, SNRPG, SNU13, SNX5, SNX6, SOAT1, SOD1, SOD2, SORD, SOX2, SP140L, SPART, SPCS1, SPCS3, SPDL1, SPECC1, SPTSSA, SREK1IP1, SRFBP1, SRI, SRM, SRP14, SRP72, SRP9, SRPK1, SRRM1, SRRM2, SRRT, SRSF1, SRSF10, SRSF11, SRSF2, SRSF3, SRSF5, SRSF7, SRSF9, SS18L2, SSB, SSBP1, SSNA1, SSR3, SSR4, SSRP1, SSU72, ST13, ST6GAL1, STARD7, STAU1, STIP1, STK24, STK26, STMP1, STOML2, STRAP, STUB1, STX10, SUB1, SUGT1, SUMO1, SUMO2, SUMO3, SUPT16H, SURF4, SWAP70, SYN3, SYNCRIP, TAF1D, TAF7, TAF9, TALDO1, TARDBP, TARS1, TATDN1, TBC1D4, TBCA, TBCB, TBCD, TCAF1, TCEA1, TCOF1, TCP1, TEAD4, TET1, TEX10, TFAM, TFAP2D, TFDP1, TFRC, TGS1, THAP12, THAP4, THOC6, THOC7, THOP1, THUMPD1, THYN1, TIMCC, TIMM10, TIMM13, TIMM17A, TIMM21, TIMM23, TIMM50, TIMM8A, TIMM8B, TIMMDC1, TKT, TMA16, TMA7, TMED10, TMED2, TMED5, TMEM123, TMEM126A, TMEM126B, TMEM147, TMEM14C, TMEM160, TMEM167A, TMEM183A, TMEM258, TMEM33, TMEM97, TMPO, TMSB10, TMSB15A, TMSB4X, TMX1, TNFAIP8, TOB2, TOMM20, TOMM22, TOMM34, TOMM40, TOMM5, TOMM6, TOMM7, TOP1, TOP2A, TOR1AIP2, TPI1, TPM3, TPM4, TPR, TPRKB, TPT1, TPX2, TRA2B, TRABD2A, TRAF3, TRAP1, TRAPPC1, TRAPPC2L, TRAPPC4, TRAPPC5, TRIM22, TRIM28, TRIM59, TRIM71, TRIP13, TRIR, TRMT10C, TRMT112, TRMT5, TSLIG3A, TSN, TSR1, TTLL12, TUBA1B, TUBA1C, TUBB, TUBB4B, TUFM, TUNAR, TUSC2, TXLNG, TXN, TXN2, TXNDC17, TXNDC5, TXNL4A, TXNRD1, TYMS, TYW3, U2SURP, UBA2, UBA52, UBB, UBE2C, UBE2D2, UBE2D3, UBE2G1, UBE2G2, UBE2I, UBE2K, UBE2L3, UBE2M, UBE2N, UBE2S, UBE2V1, UBE2V2, UBFD1, UBL4A, UBL5, UBTF, UCHL1, UCHL5, UCK2, UGDH, UHRF1, UNG, UPF1, UPF3B, UQCC2, UQCC3, UQCC4, UQCR10, UQCR11, UQCRB, UQCRC1, UQCRC2, UQCRFS1, UQCRH, UQCRQ, URB1, UROS, USP1, USP13, USP14, USP16, USP44, USP46, USP7, UTP11, UTP14A, UTP18, UTP20, UXT, VARS1, VAT1L, VCP, VDAC1, VDAC2, VHL, VKORC1L1, VMA21, VPS26A, VRK2, VTI1B, WBP11, WDHD1, WDR12, WDR3, WDR35, WDR43, WDR45B, WDR72, WDR75, WDR83OS, WTAP, XPO1, XPO5, XPO6, XPOT, XRCC2, XRCC5, XRCC6, XRN2, XYLB, YARS1, YBX1, YBX3, YDJC, YES1, YME1L1, YTHDF2, YWHAB, YWHAE, YWHAG, YWHAH, YWHAQ, YWHAZ, YY1, ZC3H15, ZCCHC17, ZCRB1, ZDHHC14, ZFAND5, ZFP82, ZNF106, ZNF121, ZNF124, ZNF215, ZNF22, ZNF286A, ZNF486, ZNF511, ZNF518B, ZNF589, ZNF616, ZNF664, ZNF695, ZNF706, ZNF718, ZNF730, ZNF770, ZNF83, ZNF850, ZNF90, ZNRD2
Column: NIHMS2136570-supplement-Table_S5.xlsx-Cluster_3-Unnamed_0

Genes (2138): AAK1, ABAT, ABCA1, ABCA5, ABCB9, ABCD4, ABHD10, ABI1, ABL1, ABR, ABTB2, ACADSB, ACAP3, ACER2, ACOX1, ACSF2, ACSL4, ACTR10, ACTR1A, ACVR1B, ACVR2A, ACYP2, ADAM10, ADAM12, ADAM19, ADAMTS6, ADAMTS7, ADCY9, ADGRF3, ADGRG1, ADGRL2, ADGRL3, ADH4, ADPRHL1, AFAP1, AFDN, AFF4, AFTPH, AGER, AGO1, AGO4, AGPAT4, AHCYL2, AK3, AK9, AKAP6, AKAP8L, AKAP9, AKIRIN2, AKNAD1, AKR1C1, AKT3, ALAD, ALDH1A2, ALG13, AMN1, AMZ1, ANGPTL2, ANK2, ANK3, ANKAR, ANKDD1A, ANKH, ANKIB1, ANKRA2, ANKRD12, ANKRD23, ANKRD31, ANKRD44, ANKRD50, ANKRD7, ANKUB1, ANKZF1, ANTXR1, ANTXR2, AP3B2, AP4S1, APBA1, APBA2, APBB1, APBB2, APC, APC2, APLP1, APPBP2, APPL2, ARB2A, ARFGEF1, ARHGAP12, ARHGAP21, ARHGAP23, ARHGAP25, ARHGAP33, ARHGEF10L, ARHGEF11, ARHGEF12, ARHGEF18, ARHGEF2, ARHGEF3, ARHGEF7, ARHGEF9, ARID1A, ARID1B, ARID3A, ARID4B, ARIH1, ARK2C, ARL15, ARMCX3, ARMCX5-GPRASP2, ARMH1, ARMH3, ARMH4, ARRB1, ARSD, ASAH2B, ASAP2, ASB18, ASB8, ASCC2, ASCL1, ASPHD1, ASPHD2, ASTN1, ASXL3, ATAD1, ATAD2B, ATAT1, ATCAY, ATF6, ATF7IP, ATG14, ATG2B, ATG4A, ATL1, ATOSA, ATOSB, ATP10D, ATP11A, ATP1A3, ATP1B1, ATP2B4, ATP2C1, ATP6V0A1, ATP6V1A, ATP6V1B2, ATP6V1H, ATP7A, ATP8A1, ATP9A, ATRN, ATRNL1, ATXN1, ATXN3, AUTS2, AVIL, AVL9, AXIN2, AZIN2, B3GALT2, B3GAT2, B4GALNT1, B4GALNT4, BAALC, BACE1, BACH1, BACH2, BAHCC1, BAHD1, BASP1, BAZ2B, BBS2, BBS9, BBX, BCAR1, BCAS3, BCHE, BCL11A, BCL2L1, BCL2L14, BCL7A, BCLAF3, BCOR, BDH2, BEND7, BEX1, BEX2, BICD1, BICDL1, BICRAL, BIN1, BIRC6, BLCAP, BLTP1, BMERB1, BMF, BMP7, BMPR2, BORCS5, BPNT1, BRAF, BRD10, BRINP1, BRSK1, BRSK2, BRWD1, BRWD3, BSDC1, BSN, BTBD10, BTBD19, BTBD8, BTBD9, BTG1, BTG2, BTN2A1, BTRC, C14orf132, C18orf32, C19orf18, C1QTNF3, C1QTNF7, C1orf21, C1orf50, C2CD5, C3orf62, C4orf33, C6orf89, C9orf153, CAB39, CAB39L, CABLES1, CACFD1, CACNA1C, CACNA1D, CACNA2D1, CACNA2D3, CACNB1, CACNB3, CACNB4, CACNG4, CACNG7, CACUL1, CADM1, CADM4, CADPS, CALCOCO1, CALCRL, CALM1, CAMK2N1, CAMK4, CAMKV, CAMSAP1, CAMSAP2, CAMTA1, CAPN7, CAPS2, CARD19, CARF, CASD1, CASK, CASTOR2, CASZ1, CATSPER2, CATSPERG, CAVIN4, CBARP, CBFA2T2, CBLB, CBR4, CC2D1B, CCDC126, CCDC136, CCDC146, CCDC186, CCDC3, CCDC30, CCDC50, CCDC7, CCDC85A, CCDC88A, CCDC91, CCDC92, CCND2, CCNG2, CCNH, CCNJL, CCNL2, CCNT2, CCSER1, CCSER2, CCZ1B, CD200, CD302, CD37, CD46, CD99L2, CDC14A, CDC14B, CDC25B, CDC42EP3, CDC42EP4, CDC42SE1, CDH10, CDIN1, CDK17, CDK19, CDK5R1, CDK8, CDKN1C, CDRT4, CDS2, CECR2, CELF2, CELF3, CELF4, CELSR3, CEMIP2, CEP104, CEP126, CEP15, CEP170, CEP85L, CEP95, CEP97, CERS4, CERS6, CFAP251, CFLAR, CGNL1, CGRRF1, CHD2, CHD3, CHD6, CHD7, CHFR, CHGB, CHIC2, CHKB, CHM, CHMP1B, CHN1, CHODL, CHRNA3, CHRNA5, CHST11, CHST15, CILK1, CLASP1, CLASP2, CLCN4, CLDN5, CLEC16A, CLEC2D, CLHC1, CLIC2, CLIP2, CLIP3, CLIP4, CLK1, CLK4, CLP1, CLRN1, CLSTN2, CLSTN3, CLVS1, CLVS2, CMIP, CNGA3, CNIH3, CNKSR2, CNNM2, CNOT2, CNOT4, CNOT6L, CNR1, CNST, CNTN2, CNTNAP3B, CNTNAP5, COCH, COG3, COG6, COL26A1, COL6A1, COL7A1, COLQ, COMMD1, COMMD3, COMMD9, COPA, CORO1C, CORO2B, CORO7, COTL1, CPE, CPEB2, CPEB3, CPEB4, CPLX2, CPPED1, CRABP1, CRABP2, CRACD, CRADD, CRAMP1, CRB1, CREB5, CREBL2, CREBRF, CRIM1, CRIP2, CRMP1, CRPPA, CSGALNACT2, CSNK1E, CSRNP2, CSRNP3, CTBP2, CTDSP2, CTIF, CTNNA2, CTNNB1, CTNND1, CTNND2, CTTNBP2, CTTNBP2NL, CUBN, CUEDC1, CUX2, CXADR, CXXC5, CYB561D1, CYB5D2, CYB5R4, CYLD, CYP19A1, CYP27A1, CYRIA, CYTH1, CYTH2, CYYR1, DAAM1, DACH1, DACH2, DACT3, DAPK1, DCAF10, DCAF5, DCAF7, DCC, DCHS1, DCLK1, DCLK2, DCP1A, DCTN2, DCTN4, DCTN5, DCUN1D2, DCX, DDAH2, DDR1, DDX3Y, DECR1, DENND1B, DENND2A, DENND3, DENND4A, DENND4C, DENND5B, DEPDC7, DGKB, DGKI, DHRS3, DHRS7, DIP2B, DIP2C, DISP1, DISP3, DLG3, DLGAP4, DLL1, DLL3, DMXL2, DNAAF9, DNAH10, DNAJB5, DNAJC1, DNAJC12, DNAJC13, DNAJC18, DNASE1, DNER, DNM3, DOCK11, DOCK4, DOCK7, DOK6, DOP1A, DOP1B, DPF2, DPF3, DPYD, DPYSL3, DPYSL4, DPYSL5, DRC11, DRC8, DRD2, DSCAM, DSE, DST, DTD1, DTNA, DUOX1, DUSP1, DUSP10, DUSP16, DUSP4, DUSP8, DYNC1H1, DYNC1I1, DYNC1I2, DYNC1LI2, DYRK1B, EBF1, EBF2, EBF3, ECE1, EDA2R, EFCAB13, EFNB2, EFNB3, EFS, EGFR, EHHADH, EIF2AK3, EIF4E3, EIF4G3, ELAPOR1, ELAVL2, ELAVL3, ELAVL4, ELF2, ELFN1, ELMO2, ELOVL4, EMID1, EMSY, ENC1, ENOX2, ENTPD4, EP300, EPB41, EPB41L4A, EPC1, EPC2, EPG5, EPHA4, EPHA5, EPHB1, EPHB2, EPM2A, EPS8L1, ERC1, ERC2, ERCC6, ERP44, ERV3-1, ESRRB, ESRRG, ETFB, ETNK1, ETV6, EVI2B, EVI5L, EVL, EXOC1, EXOC6B, EXOC7, EYA1, EYA2, EYS, FAM107B, FAM110B, FAM120B, FAM13A, FAM13C, FAM149B1, FAM156A, FAM168A, FAM171A1, FAM171B, FAM174A, FAM184B, FAM193A, FAM193B, FAM194C, FAM20C, FAM217A, FAM219A, FAM221A, FAM222A, FAM222B, FAM228B, FAN1, FAXC, FBLN1, FBRS, FBRSL1, FBXL14, FBXL17, FBXL20, FBXO11, FBXO16, FBXO25, FBXO32, FBXO38, FBXO42, FBXO8, FBXW11, FBXW4, FBXW7, FCHO1, FCHO2, FGD3, FGD4, FGD6, FGF14, FGF18, FHIP2A, FIG4, FKBP7, FKRP, FLCN, FLRT2, FLRT3, FMN2, FMNL2, FNBP1L, FNDC5, FNIP2, FOLH1, FOXN2, FOXN3, FOXO3, FOXO3B, FOXP2, FRMD4A, FRMD4B, FRMD5, FRMPD2, FRMPD3, FRRS1L, FRY, FRYL, FSD1L, FSIP2, FUT9, FXR2, FXYD6, FYN, GAB2, GABARAPL1, GABBR1, GABPB2, GABRB3, GADD45G, GAL3ST4, GALNT8, GANC, GAP43, GAS2, GATAD2B, GBE1, GBF1, GCNA, GCNT2, GDAP1, GDAP1L1, GDAP2, GDF11, GDI1, GDPD1, GFM2, GFOD2, GFRA1, GIT2, GLCE, GLDC, GLDN, GLG1, GLIPR1L1, GLRA1, GLRB, GLRX, GLUL, GMIP, GNAI1, GNAO1, GNAQ, GNG2, GNG4, GNG7, GOLGA2, GOPC, GPATCH2L, GPC2, GPCPD1, GPR108, GPR137B, GPR137C, GPR155, GPR156, GPR161, GPR173, GPR19, GPR39, GPRASP1, GPRIN3, GPSM1, GRAMD1B, GRAMD4, GRB2, GREB1, GREB1L, GREM2, GRHL1, GRIA1, GRIA2, GRIA3, GRIA4, GRIK1, GRIK2, GRIK4, GRIP1, GRIPAP1, GRK3, GRK4, GRK5, GRM2, GRM5, GSDMB, GSE1, GSK3B, GSTA4, GTF2B, GTF2I, GTF2IRD2, GTF2IRD2B, HACE1, HAGH, HARS1, HAVCR2, HBP1, HCFC2, HCN4, HDAC10, HDAC4, HDAC5, HDAC8, HDX, HEATR5B, HECTD2, HECTD4, HECW1, HECW2, HELZ, HEMK1, HERC1, HERC2, HERC3, HES6, HFM1, HHIP, HIP1R, HIPK2, HIPK3, HLA-DMA, HMBOX1, HOMER3, HOOK2, HOXB2, HOXB3, HOXB4, HOXD3, HUNK, HYCC2, IDNK, IER2, IER5L, IFFO2, IFRD1, IFT27, IGBP1, IGDCC3, IGF1R, IGF2R, IGFBP5, IGFBPL1, IGSF3, IGSF6, IGSF8, IGSF9B, IKZF2, IKZF4, IL17RD, IL1RAPL1, IL3RA, IL7, IMPG2, INA, ING4, INKA2, INPP4B, INPP5F, INSM1, INSR, INTS6L, INTS9, IP6K2, IQCJ-SCHIP1, IQSEC1, IRGQ, ITCH, ITFG1, ITGA9, ITM2B, ITPR2, JAG1, JAK1, JAKMIP2, JAM3, JARID2, JKAMP, JMY, JPH4, JUN, JUND, JUP, KALRN, KANSL1L, KAT2B, KAT6A, KCNB2, KCND2, KCNH1, KCNH2, KCNH7, KCNH8, KCNIP2, KCNJ6, KCNK5, KCNMB2, KCNMB4, KCNN1, KCNN3, KCTD1, KCTD16, KDM2A, KDM3A, KDM4B, KDM5A, KDM5B, KDM5D, KDM6B, KDM7A, KIAA0232, KIAA0408, KIAA0513, KIAA0930, KIAA1549L, KIAA1614, KIDINS220, KIF1A, KIF1B, KIF21B, KIF26B, KIF27, KIF3A, KIF3C, KIF5A, KIF5C, KIFAP3, KIRREL3, KLC1, KLC2, KLC4, KLF12, KLF13, KLF7, KLHDC10, KLHDC8A, KLHL13, KLHL20, KLHL24, KLHL28, KLHL29, KLHL32, KLHL35, KLHL4, KLHL7, KMT2A, KMT2C, KMT2E, KMT5B, KRABD4, KRABD5, KREMEN1, L1CAM, L3MBTL3, LACTB, LAMP5, LAPTM4A, LARGE1, LASP1NB, LBH, LBX1, LCA5, LCOR, LDB1, LDHAL6A, LEMD3, LEPR, LHFPL3, LHX1, LHX4, LIG4, LIMD2, LIMK1, LIN28B, LINGO1, LINGO2, LIPA, LIPE, LIPG, LMBR1L, LMBRD1, LMBRD2, LMF1, LMNA, LMTK1, LMX1B, LNPK, LONP2, LOXL3, LPAR2, LPIN1, LRCH1, LRCH2, LRCH3, LRCH4, LRMDA, LRP1, LRP12, LRRC27, LRRC28, LRRC39, LRRC40, LRRC49, LRRC4B, LRRC66, LRRC7, LRRC8D, LRRD1, LRRN1, LRRN3, LRRTM4, LSAMP, LSS, LYPD1, LYST, LZTS1, LZTS3, MACF1, MACO1, MADD, MAF, MAGED2, MAGI1, MAGI2, MAGI3, MAML2, MAML3, MANEAL, MAP1A, MAP1B, MAP2, MAP2K4, MAP3K10, MAP3K13, MAP3K9, MAP4K3, MAP4K4, MAP6, MAP7D1, MAPK10, MAPK4, MAPK6, MAPK8, MAPK8IP1, MAPK8IP2, MAPK8IP3, MAPKAPK2, MAPKAPK5, MAPKBP1, MAPRE2, MAPRE3, MAPT, MARCKS, MARF1, MARK4, MASP1, MAST1, MAST4, MATCAP1, MB21D2, MBD5, MBIP, MBTD1, MCC, MCCC1, MCF2L, MCPH1, MDGA1, MEAK7, MECP2, MED13, MED13L, MED27, MEF2D, MEGF6, MEGF9, MEIS1, MEIS2, MEIS3, MEMO1, MEST, METTL6, MEX3A, MEX3B, MEX3C, MFHAS1, MFSD1, MGAM, MGAT5B, MGMT, MGST2, MIB1, MICAL1, MICU1, MICU2, MID1, MIDN, MIGA1, MINDY1, MINDY2, MINDY3, MINPP1, MKLN1, MKNK1, MKRN1, MKRN3, MLLT10, MLLT11, MMP24, MMUT, MN1, MNAT1, MOB3B, MON2, MORC2, MORC3, MOSPD1, MPP2, MPPED2, MPRIP, MROH1, MRTFA, MSI2, MSRA, MSS51, MTCL1, MTCL3, MTCP1, MTERF1, MTF2, MTFR1, MTHFR, MTMR3, MTMR6, MTMR9, MTSS1, MTURN, MUSTN1, MVB12B, MXD1, MXD4, MXI1, MXRA8, MYBPC1, MYCBP2, MYEF2, MYO16, MYO18A, MYO1B, MYO1D, MYO5A, MYO6, MYO9B, MYT1, MYT1L, N4BP2L2, NAALAD2, NACAD, NAIP, NALF1, NAPB, NAV1, NAV2, NBEA, NBR1, NCALD, NCAM1, NCAM2, NCAN, NCK2, NCKAP5, NCKAP5L, NCOA1, NCOA2, NDFIP1, NDNF, NDRG4, NDST4, NDUFA9, NECAP1, NEDD4L, NEFL, NEFM, NEGR1, NEK10, NEK11, NEURL1B, NEUROD4, NF1, NFASC, NGFR, NHLH1, NHSL1, NID2, NIN, NINL, NIPBL, NISCH, NKAIN1, NKAIN3, NKAIN4, NKD1, NKX6-1, NLGN1, NLGN4X, NLGN4Y, NLK, NME9, NMNAT2, NMNAT3, NNMT, NOL4L, NOVA1, NOVA2, NPC1, NPEPL1, NPL, NREP, NRG1, NRN1, NRP1, NRSN1, NRXN1, NRXN2, NRXN3, NSD1, NSG1, NT5C2, NTF3, NTN4, NTNG2, NUAK2, NUMB, NUMBL, NUP210L, NXN, NYAP2, OAT, ODF2L, OGA, OGFR, OLFM2, OMG, ONECUT1, ONECUT2, ONECUT3, OPHN1, OPTN, ORC4, OS9, OSBP2, OSBPL2, OSBPL8, OSBPL9, OSER1, OSTM1, OTUD7A, P2RX3, PACS2, PAFAH1B1, PAK3, PAK5, PALM, PALM2AKAP2, PAM, PAPOLG, PAPSS1, PARM1, PARP11, PARP6, PATJ, PAX7, PBLD, PBRM1, PBX1, PCBP3, PCBP4, PCCA, PCDH17, PCDH19, PCDH9, PCDHA10, PCDHB10, PCDHB11, PCDHB12, PCDHB13, PCDHB14, PCDHB15, PCDHB16, PCDHB2, PCDHB3, PCDHB5, PCDHB9, PCDHGA1, PCDHGA6, PCDHGB6, PCGF3, PCMTD1, PCMTD2, PCSK2, PCSK7, PDCD6IP, PDE10A, PDE2A, PDE4D, PDE5A, PDE6D, PDE7A, PDE8B, PDE9A, PDGFD, PDP1, PDZD2, PECR, PEG3, PELI1, PELI2, PEX13, PEX5, PEX5L, PGBD1, PGBD5, PGM2L1, PHACTR1, PHC2, PHETA1, PHF14, PHF20L1, PHF21A, PHF21B, PHIP, PHKB, PHLDA1, PI4KA, PIAS1, PID1, PIK3C3, PIK3CA, PIK3R1, PIK3R3, PIKFYVE, PIP4P2, PIPOX, PJA2, PKIA, PKNOX2, PLAAT1, PLAC8L1, PLBD2, PLCD1, PLCG1, PLCG2, PLCL1, PLCL2, PLCXD2, PLD3, PLEKHA6, PLEKHA8, PLEKHM1, PLEKHM3, PLK2, PLK3, PLPPR3, PLXNA1, PLXNA2, PLXNA3, PLXNB1, PMEL, PMEPA1, PNPLA8, PNRC1, PODN, POLB, POMT1, POU2F2, POU3F3, POU5F2, PPARGC1A, PPFIA3, PPFIBP1, PPIP5K2, PPM1A, PPM1B, PPM1E, PPM1L, PPP1R14C, PPP1R15A, PPP1R16B, PPP1R18, PPP1R21, PPP1R3F, PPP1R9A, PPP2R5B, PPP3CB, PRDM11, PRDM12, PRDM2, PRDM8, PREX2, PRICKLE1, PRICKLE2, PRMT8, PRNP, PROX1, PRPF18, PRSS12, PRSS23, PSD, PSD3, PSEN1, PSMG4, PTBP2, PTCHD4, PTPN1, PTPN12, PTPN21, PTPRD, PTPRE, PTPRG, PTPRJ, PTPRN2, PTPRO, PTPRS, PUM1, PURG, PWWP3A, PXDN, PXDNL, PXK, PXYLP1, PYROXD1, QSOX1, R3HDM2, RAB11FIP4, RAB22A, RAB27A, RAB2A, RAB30, RAB3C, RAB3D, RAB3GAP2, RAB5B, RAB6A, RAB6B, RAB8B, RABGAP1L, RAF1, RAI1, RALGAPA1, RALGAPA2, RALGDS, RALGPS1, RANBP10, RANBP9, RAPGEF2, RAPGEF4, RAPGEF5, RAPGEF6, RARA, RASA1, RASA4, RASGEF1B, RASGRF2, RASSF4, RB1CC1, RBFOX2, RBM20, RBM41, RBM5, RBM6, RBMS1, RBMS2, RBMS3, RBP1, RBP2, RBPJ, RC3H1, RC3H2, RCAN2, RCN2, RCOR2, RCOR3, RECK, REEP1, RELCH, REM2, RERE, RETREG3, RFLNA, RFTN2, RFX3, RGL1, RGMB, RGS16, RGS2, RGS3, RGS4, RGS8, RHBDD1, RHBDL3, RHOBTB1, RHOBTB3, RHOU, RICTOR, RIMBP2, RIMS1, RIMS2, RIMS3, RIN2, RIOK3, RMC1, RND3, RNF103, RNF11, RNF111, RNF122, RNF14, RNF146, RNF150, RNF157, RNF19A, RNF24, RNF38, RNF44, RNPC3, ROBO1, ROBO3, ROCK1, RRAGB, RSPRY1, RTN1, RTN2, RTN3, RTN4, RUFY3, RUNDC3B, RUNX1T1, RUSC2, RXRA, RYR3, SAMD14, SAMD5, SAMTOR, SARM1, SAT2, SATB1, SAXO2, SBF2, SBK1, SCAMP5, SCARB2, SCG3, SCGB2B2, SCML4, SCN11A, SCN2A, SCN3A, SCN8A, SCRG1, SCRN3, SCRT1, SCRT2, SCYL2, SDCCAG8, SDK1, SEC24B, SEC31B, SECISBP2L, SEMA4B, SEMA6A, SEMA6B, SEMA6C, SEMA6D, SENP7, SEPTIN3, SEPTIN6, SERINC1, SERINC2, SERINC3, SERPINI1, SERTAD2, SESN1, SESN3, SESTD1, SETBP1, SETD7, SETDB2, SEZ6L2, SGCB, SGCD, SGCE, SGIP1, SGK3, SH2B2, SH2D3C, SH3BGRL2, SH3BGRL3, SH3BP2, SH3BP4, SH3BP5, SH3GLB1, SH3PXD2A, SHANK2, SHC2, SHC3, SHC4, SHF, SHLD1, SHOC1, SHOC2, SHOX2, SIAH1, SIL1, SIM1, SIPA1L2, SIRT2, SKAP2, SKIL, SLAIN1, SLAIN2, SLC10A7, SLC12A6, SLC13A3, SLC13A4, SLC14A2, SLC16A2, SLC1A2, SLC22A15, SLC22A17, SLC22A23, SLC24A3, SLC24A5, SLC25A12, SLC25A18, SLC25A29, SLC25A42, SLC25A46, SLC2A11, SLC35A1, SLC35B3, SLC35D2, SLC35D4, SLC35F5, SLC37A1, SLC38A6, SLC38A7, SLC38A9, SLC41A2, SLC44A3, SLC44A5, SLC4A5, SLC4A7, SLC4A8, SLC6A16, SLC6A8, SLC8A1, SLC8A3, SLC9A8, SLCO5A1, SLIT1, SLIT2, SLIT3, SMAD7, SMAP2, SMARCAD1, SMIM14, SMIM17, SMIM18, SMIM8, SMOC1, SMPD3, SMTNL1, SMURF2, SNAP25, SNAP91, SNAPC3, SNCAIP, SNN, SNRPN, SNTG1, SNX16, SNX18, SNX19, SNX29, SNX30, SNX4, SOBP, SORBS1, SORBS2, SORCS1, SORCS3, SORT1, SOS1, SOS2, SOX11, SOX4, SOX5, SPAG9, SPAST, SPDYA, SPESP1, SPIN3, SPIRE1, SPMIP6, SPNS2, SPRED1, SPSB3, SPSB4, SPTAN1, SPTBN2, SRCIN1, SRGAP3, SRRM3, SRRM4, SS18L1, SSBP2, SSBP3, SSH2, SSTR2, ST18, ST3GAL1, ST3GAL5, ST6GALNAC5, ST7, ST8SIA2, ST8SIA3, ST8SIA4, STAG3, STAM, STAM2, STAMBPL1, STARD3NL, STAT2, STAT4, STK10, STK31, STK38, STK38L, STMN1, STMN2, STMN4, STOX2, STPG2, STPG4, STX12, STX16, STX6, STX7, STX8, STXBP1, STXBP5, STXBP5L, SUCO, SUFU, SULF2, SUMF1, SUN2, SUPT20H, SUSD6, SV2C, SVBP, SVIL, SVOP, SWT1, SYNDIG1, SYNE1, SYNJ1, SYNRG, SYP, SYT1, SYT11, SYT14, SYT17, SYT2, SYT4, SZT2, TAB2, TACC1, TACC2, TACR3, TAFA2, TAGLN3, TANC2, TAOK3, TATDN3, TAX1BP1, TBC1D12, TBC1D19, TBC1D25, TBC1D9, TBCEL, TBCK, TBL1XR1, TBX15, TCF12, TCF20, TCF4, TDRP, TECPR1, TECTA, TENM2, TENM4, TENT2, TERF2IP, TES, TET2, TET3, TFAP2B, TFDP2, THAP2, THAP6, THBS3, THBS4, THSD7A, TIA1, TIMP2, TIPE3, TLE1, TLE5, TMCC2, TMEFF1, TMEFF2, TMEM121B, TMEM131L, TMEM132A, TMEM132B, TMEM151B, TMEM163, TMEM169, TMEM170B, TMEM175, TMEM178A, TMEM178B, TMEM184B, TMEM196, TMEM200A, TMEM200C, TMEM232, TMEM25, TMEM260, TMEM269, TMEM35A, TMEM38A, TMEM43, TMEM59, TMEM8B, TMLHE, TMOD2, TMSB15B, TMTC4, TNFAIP1, TNFRSF10D, TNFSF13B, TNKS, TNNI3K, TNRC18, TNRC6A, TNRC6B, TNRC6C, TOB1, TOM1L2, TOP2B, TOP6BL, TOX, TOX3, TP53BP1, TP53I11, TP53INP1, TP53INP2, TPD52, TPPP3, TRAF3IP2, TRAF4, TRAK1, TRAPPC11, TRAPPC6B, TRAPPC8, TRAPPC9, TRIB2, TRIM13, TRIM23, TRIM36, TRIM52, TRIM62, TRIM67, TRIM69, TRIM8, TRIO, TRIP11, TRIP12, TRIP4, TRMT9B, TRO, TRPC1, TRPC4AP, TRPS1, TSC1, TSC22D1, TSC22D3, TSG101, TSHZ3, TSPAN11, TSPAN13, TSPAN5, TSPAN7, TSPAN9, TSTD2, TTBK1, TTBK2, TTC14, TTC21B, TTC3, TTC39C, TTC7B, TTLL1, TTLL11, TTLL3, TTLL7, TTN, TTYH2, TUBA1A, TUBB2B, TUBB3, TULP4, TUT4, TUT7, TVP23A, TVP23C, TXNDC16, TYW1B, UBAP1L, UBE2E1, UBE2E3, UBE2H, UBE2L6, UBE2Q2, UBE2QL1, UBE2W, UBL3, UBR2, UBR3, UBTD2, UBXN4, UCKL1, UEVLD, ULBP3, ULK1, ULK2, UNC13B, UNC79, UNC80, UPRT, USF1, USH2A, USP15, USP20, USP3, USP30, USP33, USP35, USP38, USP47, USP49, USP9Y, UTY, VAV2, VAV3, VAX2, VEZF1, VEZT, VGLL4, VIPAS39, VLDLR, VPS13C, VPS37A, VPS39, VPS41, VPS45, VPS50, VPS53, VPS8, VTI1A, VWA3B, VWC2L, VWDE, VXN, WASHC3, WASHC4, WBP1L, WBP2, WDFY3, WDR20, WDR26, WDR37, WDR47, WDR7, WDR70, WDR86, WDTC1, WFIKKN1, WIPI1, WNT2B, WNT5B, WNT7A, WSB1, WSCD1, WWP2, XKR4, XKR6, XKR7, XKR9, XPR1, XRN1, YAE1, YAF2, YEATS2, YIPF1, YIPF4, YIPF6, YJEFN3, YPEL2, YPEL5, ZBED4, ZBTB10, ZBTB16, ZBTB17, ZBTB18, ZBTB20, ZBTB4, ZBTB40, ZBTB41, ZBTB46, ZBTB49, ZBTB7C, ZC2HC1A, ZC3H10, ZC3H12C, ZC3H6, ZC4H2, ZDHHC11, ZDHHC15, ZDHHC17, ZDHHC9, ZEB1, ZER1, ZFAND3, ZFAND6, ZFHX4, ZFP14, ZFP37, ZFP90, ZFTA, ZFY, ZFYVE1, ZFYVE27, ZHX1, ZHX2, ZKSCAN1, ZKSCAN3, ZKSCAN7, ZMAT1, ZMAT4, ZMIZ1, ZMIZ2, ZMYM2, ZMYM5, ZMYND8, ZNF10, ZNF112, ZNF117, ZNF133, ZNF140, ZNF195, ZNF197, ZNF211, ZNF213, ZNF224, ZNF226, ZNF227, ZNF235, ZNF248, ZNF25, ZNF250, ZNF253, ZNF254, ZNF266, ZNF277, ZNF280D, ZNF285, ZNF292, ZNF316, ZNF333, ZNF345, ZNF35, ZNF350, ZNF358, ZNF362, ZNF382, ZNF407, ZNF41, ZNF420, ZNF423, ZNF425, ZNF429, ZNF430, ZNF431, ZNF433, ZNF438, ZNF439, ZNF451, ZNF454, ZNF462, ZNF471, ZNF484, ZNF490, ZNF491, ZNF493, ZNF506, ZNF516, ZNF521, ZNF528, ZNF532, ZNF540, ZNF546, ZNF548, ZNF549, ZNF552, ZNF555, ZNF559, ZNF565, ZNF568, ZNF578, ZNF583, ZNF586, ZNF596, ZNF606, ZNF608, ZNF610, ZNF618, ZNF626, ZNF627, ZNF654, ZNF669, ZNF676, ZNF697, ZNF701, ZNF708, ZNF71, ZNF711, ZNF713, ZNF737, ZNF763, ZNF765, ZNF775, ZNF780B, ZNF785, ZNF786, ZNF804A, ZNF81, ZNF821, ZNF844, ZNF862, ZNF91, ZNG1F, ZNRF1, ZRANB1, ZSCAN16, ZSCAN2, ZSCAN23, ZSCAN26, ZSCAN29, ZSCAN30, ZSCAN9, ZSWIM3, ZSWIM4, ZSWIM5, ZSWIM6, ZSWIM8, ZUP1, ZYG11B, ZZEF1
Column: NIHMS2136570-supplement-Table_S5.xlsx-Cluster_4-Unnamed_0

Paper: PMC12834227 (part 4 of 6)
